Gene lists read by software from the paper's tables and supplementary files (Rummagene). Names were converted to human gene symbols, whatever the organism studied; row order is not kept.

Genes (11): ERCC2, TP53, PALB2, BRCA2, ATR, FANCM, RAD50, FANCE, ERCC5, CHEK2, TP53BP1
Column: Table_1.XLSX-DDRcluster_SLdrug_survival-Gene1
Caption: cell lines. We identified SL interactions between multiple DDR genes that supported our postulation (**Supplementary Table 1**)  This table contains a filtered list of the literature reported and predicted synthetic lethal interactions of DDR genes from 3 clusters in TCGA tumor types. The synthetic lethal interactions presented in this table has the following filters: (1) the primary gene (Gene1) has mutation in at-least 5 tumor samples from the corresponding TCGA tumor type (2) the primary gene (Gene1) and the synthetic lethal gene (Gene2) has significant conditional essentiality from the Achilles shRNA screening data (p < 0.1) (3) there is significant difference in survival between patients having high or low expression of the synthetic lethal gene (Gene2) in presence of mutation in Gene1 (p < 0.1) (4) there is significant difference in drug sensitivity for drugs targeting Gene2 in cell lines with or without mutation in Gene1 (p < 0.1)  Click here for additional data file

Genes (146): SIK1, HDAC7, SIK2, ERBB2, MAP2K7, PSMA1, TNFSF11, BCL2, PRKCG, YES1, PRKCZ, PTGS2, CDK6, FOLH1, KIT, CCND1, PSMD3, MAP2K1, PRKCQ, PSMC4, PSMD11, C1QC, PDGFRB, BCR, FCGR3B, PDGFB, CDK2, PSMC5, CSF1R, FYN, FRK, DDR1, PRKD1, HDAC6, PSMD14, PSMB2, C1QA, PSMC3IP, HDAC8, C1QB, KDR, BAX, RXRA, PSME1, PIK3CG, PSMB6, LIG1, TUBA3E, PSMA8, PSMA5, PSMD7, SIK3, BLK, RAF1, PRKCH, DRD2, STK10, RXRG, PSMD5, STK4, LIG3, PSMC1, FLT3, PSMD12, TNF, HDAC11, PSMB7, CDH5, SRC, PSMC3, PRKD3, FKBP1A, MAP2K4, PSMF1, TUBA1A, TUBA1C, ADRM1, MAP2K3, PRKCB, PSMA3, LIMK1, BRAF, CAMK2G, LCK, HDAC9, PRKCE, ABL2, PARP1, ABL1, PDGFRA, MAP4, PRKCA, MET, HDAC2, MAP2, HDAC4, HCK, NOS2, HDAC10, PSMC6, CSF1, EPHA2, LYN, DDR2, PARP2, PSMD1, FLT4, TUBB, HDAC3, STK24, TNK2, FLT1, PSMB10, PSMD2, PSMB4, PIK3CB, PSMA6, TUBB8, HDAC5, TUBA3D, MAP2K6, PIK3CA, FCGR2B, RXRB, TUBB1, TXK, PSME4, CUL4A, PSMD10, STAT5B, C1R, HDAC1, SLK, AURKB, FCGR3A, FGR, MAP4K5, PSMB8, PSME2, MTOR, PRKCI, DDB1, PRKCD, MAPT, PSMB1, PLK4
Column: Table_1.XLSX-DDRcluster_SLdrug_survival-Gene2

Paper: PMC6823874
